Paper: PMC2644738
Source: Rummagene, which extracts columns of genes from supplementary tables. Genes are given as human symbols even where the study used another organism, and not in the table's order.

Column: v1.xml-Table_1-Symbol
Genes (13): CTNNA1 MT-ND4 SPARC ITM2B RACK1 LAMP2 CD46 UCP2 BCAM RPLP1 SCAMP1 CA4 SVIL
